Paper: PMC11337594
Source: Rummagene, which extracts columns of genes from supplementary tables. Genes are given as human symbols even where the study used another organism, and not in the table's order.

Column: 12964_2024_1784_MOESM4_ESM.docx-5-FAS
Genes (13): UGP2, CASP6, GSDME, UXS1, PARP1, BAX, GALK1, CASP3, PGM1, GALE, UGDH, GALT, GAPDH
